Paper: PMC8743184
Gene lists read by software from the paper's tables and supplementary files (Rummagene). Names were converted to human gene symbols, whatever the organism studied; row order is not kept.

Column: main.nxml--Unnamed_0
Caption: Table A2.1 and Table A2.9, the net causes and net receivers are presented in **Table 2**  Cause-effect diagram tableC1C2C3C4C5C6C7
Genes (6): C7, C6, C2, C5, C4A, C3
